Paper: PMC5786858 (part 1 of 2)
Gene lists read by software from the paper's tables and supplementary files (Rummagene). Names were converted to human gene symbols, whatever the organism studied; row order is not kept.

Column: Table7.XLSX-祛痰-Unnamed_1
Caption: total of 133 distinct known classical formula-related targets for PS with IHD (see Table **S7**)  Click here for additional data file
Genes (131): ABCG2, ADORA2A, AGT, AHCYL1, AHR, AKT1, ALDH18A1, ANXA5, APP, BAD, BAX, BCL2, BCL2L1, BID, CASP3, CASP8, CASP9, CCL13, CCL2, CCL5, CCNB1, CCND1, CCR1, CCR3, CCR4, CCR5, CD163, CD40, CD69, CD80, CD86, CDC42, CDK2, CDK4, CDKN1A, COL1A1, CREB1, CXCL12, CXCL8, CXCR4, CYCS, CYP1A1, CYP2B6, CYP3A4, DDIT3, DHCR7, DUOX2, EGFR, EGR1, EIF4E, EIF4G1, EIF6, ELANE, EPHB2, FGF2, FLT4, FOS, FUS, GAD2, GAL, HERC5, HIF1A, HMOX1, HNF4A, HSPA5, ICAM1, IFNG, IL10, IL1B, IL2, IL2RA, IL4, IL6, INS, ISYNA1, JUN, KATNA1, LPL, MAGI2, MAOA, MAOB, MAPK1, MAPK13, MAPK8, MGAM, MMP9, MPO, NFKBIA, NOS2, OR1D2, PCSK9, PCYT1A, PDGFA, PLA2G4A, PLB1, PPARA, PPARG, PRDX5, PRKCB, PTEN, PTGER3, PTGS2, RAC1, RAF1, RASGRF2, REG1A, RELA, RPLP0, RPLP1, RPLP2, RUNX1T1, SDHB, SI, SLC22A5, SLC2A1, SLC6A1, SPP1, TEP1, TH, TIAM2, TIMP1, TNF, TP53, UCHL1, UGT1A1, UGT1A6, VCAM1, VCP, VEGFA, VEGFC, WEE1

Column: Table4.XLSX-Sheet1-Unnamed_1
Caption: As shown in Figure 2A and Table S1–**4**  Click here for additional data file
Genes (1051): AAAS, AAMP, ABCA1, ABCB1, ABCC1, ABCC3, ABCC5, ABCC6, ABCC9, ABCG1, ABCG8, ABI2, ABO, ACAT1, ACAT2, ACE, ACE2, ACIN1, ACP1, ACTA2, ACTC1, ACVR2B, ACVRL1, ACYP2, ADA, ADAM15, ADAM17, ADAM33, ADAM8, ADAMTS1, ADAMTS13, ADAMTS4, ADAMTS7, ADD1, ADH1C, ADIPOQ, ADIPOR1, ADIPOR2, ADM, ADORA1, ADORA2B, ADORA3, ADRA1A, ADRA2A, ADRA2B, ADRA2C, ADRB1, ADRB2, ADRB3, ADTRP, AGBL1, AGER, AGT, AGTR1, AGTR2, AHR, AHSG, AIF1, AKAP12, AKIP1, AKR1B1, AKT1, AKT2, AKT3, ALDH2, ALOX12, ALOX15, ALOX15B, ALOX5, ALOX5AP, ALPL, AMPD1, ANGPT1, ANGPTL2, ANGPTL4, ANK2, ANKRD1, ANXA2, ANXA5, AP1G2, APC, APCS, APEX1, APLN, APOA1, APOA2, APOA4, APOA5, APOB, APOC1, APOC2, APOC3, APOC4, APOD, APOE, APOH, APOM, APPL1, AQP1, AQP4, AQP5, AQP9, AR, ARC, AREG, ARG1, ARG2, ARHGAP9, ARID5B, ARL15, ARMS2, ASIC3, ATF3, ATF6, ATG4A, ATG4C, ATG4D, ATM, ATP2A1, ATP2A2, ATP2B1, ATP5PF, ATP6AP2, AXIN2, AXL, BACH1, BAK1, BAX, BCAR1, BCL11B, BCL2, BCL2A1, BCL2L1, BCL2L11, BDKRB2, BDNF, BFAR, BHMT, BID, BIRC2, BMP1, BMP2, BMP4, BMPR1A, BMPR2, BNIP3, BRAP, BRCA1, BRCA2, BRINP3, BSG, BTN2A1, BTNL2, C1R, C1S, C2, C3, C3AR1, C4B, C5, C5AR2, C6, C7, C9, CA1, CACNA1C, CACNG7, CALCA, CALCRL, CALU, CAPN10, CAPNS1, CASP1, CASP10, CASP3, CASP8, CASP9, CASQ2, CASR, CAT, CAV1, CAV3, CBL, CBS, CCL11, CCL18, CCL19, CCL2, CCL21, CCL22, CCL26, CCL5, CCL7, CCN1, CCN2, CCN4, CCNA2, CCND2, CCR1, CCR2, CCR5, CCR8, CCR9, CD14, CD151, CD28, CD34, CD36, CD4, CD40, CD40LG, CD44, CD5, CD59, CD74, CD93, CDC42, CDC73, CDCP1, CDH13, CDK2, CDK4, CDKN1A, CDKN1B, CDKN1C, CDKN2A, CDKN2B, CDX2, CELSR2, CETP, CFB, CFH, CFTR, CHGA, CHI3L1, CHIT1, CHRM2, CHRNA5, CHRNA7, CIITA, CKLF, CLCN1, CLEC14A, CLEC16A, CLEC4E, CLEC5A, CLOCK, CLU, CMA1, CNDP1, CNP, CNR1, CNTF, COG6, COL1A1, COL1A2, COL3A1, COL4A1, COL4A2, COL5A2, COL6A1, COMT, COX7B, CP, CPB2, CPE, CPLANE2, CPT1B, CPT2, CR1, CRBN, CREBBP, CREG1, CRHR2, CRKL, CRP, CRYAB, CSMD2, CST3, CTLA4, CTSL, CTSS, CUL7, CX3CL1, CX3CR1, CXCL1, CXCL10, CXCL12, CXCL16, CXCL2, CXCL5, CXCL6, CXCL8, CXCL9, CXCR1, CXCR2, CXCR3, CXCR4, CXCR6, CYBA, CYBB, CYP11B1, CYP11B2, CYP17A1, CYP19A1, CYP1A1, CYP1A2, CYP24A1, CYP26B1, CYP27A1, CYP2C19, CYP2C8, CYP2C9, CYP2D6, CYP2E1, CYP2J2, CYP3A4, CYP4A11, CYP4F2, CYP7A1, CYSLTR1, DAB2IP, DAPK2, DAXX, DCBLD2, DCN, DDAH2, DDIT3, DERL3, DHX40, DIO2, DISC1, DLL4, DNASE1, DPP4, DPP9, DPT, DR1, DRD1, EBP, ECE1, ECHDC3, EDA, EDEM2, EDN1, EDNRA, EEF2, EFCAB11, EFNA3, EGF, EGFR, EGLN1, EGR1, EGR2, ELANE, ELAVL1, ELN, ELP1, ENG, ENPP1, EPHA1, EPHA2, EPHX1, EPHX2, EPO, ERBB2, ERCC2, ESR1, ESR2, F11, F11R, F12, F13A1, F2, F2R, F2RL3, F3, F5, F7, F8, F9, FABP2, FABP3, FABP4, FADD, FADS1, FADS2, FAM20A, FAS, FASLG, FBLN2, FCGR1A, FCGR2A, FEN1, FGA, FGB, FGF1, FGF16, FGF2, FGF4, FGFR1, FGFR2, FGFR4, FGG, FHL2, FIS1, FLAD1, FLT1, FN1, FOS, FOSL2, FOXC2, FOXO1, FOXO3, FOXP3, FSTL1, FTL, FTO, FUT2, FUT3, FXYD1, FZD2, GABARAPL1, GADD45B, GALNT4, GAPDH, GAS6, GATA2, GATA3, GATA4, GCH1, GCK, GCKR, GCLC, GCLM, GDF15, GH1, GHR, GHRH, GHRL, GHSR, GJA4, GLI3, GLIS1, GLO1, GLRX, GMFG, GNB3, GOSR2, GP1BA, GP1BB, GP5, GP6, GPC3, GPD1, GPD1L, GPR68, GPX1, GRIA1, GRK2, GSK3B, GSN, GSTA1, GSTM1, GSTP1, GSTT1, GUCY1A1, GYS1, GZMB, HAMP, HBA1, HBP1, HDAC4, HDAC5, HDAC9, HEY2, HFE, HGF, HIF1A, HLA-B, HLA-DQA1, HLA-DRB1, HLA-G, HMGA1, HMGB1, HMGCR, HMOX1, HNF1A, HNRNPUL1, HOXA1, HP, HRG, HSD11B1, HSF1, HSP90AA1, HSPA1A, HSPA2, HSPA4, HSPA5, HSPB1, HSPB2, HSPB6, HSPB7, HSPB8, HSPD1, HTR2A, HTRA2, ICAM1, IFNB1, IFNG, IGF1, IGF1R, IGFBP1, IGFBP3, IL10, IL11, IL12B, IL16, IL17A, IL17F, IL18, IL18BP, IL18R1, IL18RAP, IL1A, IL1B, IL1R1, IL1R2, IL1RN, IL2, IL23A, IL33R, IL4, IL5, IL6, IL6R, IL6ST, ILF3, ILK, INSIG1, INSIG2, IRAK1, IRAK3, IRF5, IRS1, IRS2, ISL1, ITGA2, ITGA2B, ITGB2, ITGB3, ITIH3, ITPR3, JAK2, JCAD, JUP, KALRN, KCNB1, KCNE1, KCNE5, KCNH2, KCNMA1, KCNQ1, KCTD1, KDR, KEAP1, KIF6, KL, KLF14, KLF2, KLF4, KLF5, KLK1, KRIT1, LAMA3, LAMP2, LBP, LCAT, LCN2, LCT, LDB2, LDLR, LEP, LGALS2, LIAS, LIF, LIPC, LIPG, LMNA, LOX, LPA, LPL, LRP1, LRP1B, LRP6, LRP8, LRPAP1, LSAMP, LTA, LTA4H, LTBP1, LTC4S, LTF, MAOA, MAP1LC3A, MAP3K10, MAP3K5, MAPK1, MAPK8, MAPKAPK2, MAPKAPK5, MBL2, MDM2, MEF2A, MEF2C, MEFV, MEOX2, MERTK, MFGE8, MFN2, MGP, MIA3, MIF, MLXIPL, MMP1, MMP12, MMP13, MMP14, MMP2, MMP3, MMP7, MMP8, MMP9, MPO, MRAS, MRTFA, MSR1, MSRA, MT-CO2, MT-CYB, MT-ND2, MTAP, MTHFD1L, MTHFR, MTOR, MTR, MTRR, MTTP, MYB, MYC, MYD88, MYL11, MYL4, MYLK, NAMPT, NCAM1, NDP, NDRG1, NDRG2, NECTIN2, NES, NFATC1, NFE2L2, NFKB1, NFKB2, NFKBIA, NFKBIL1, NGB, NGF, NKX2-5, NLRP3, NOD1, NOD2, NOS1, NOS1AP, NOS2, NOS3, NOTCH1, NOTCH3, NOTCH4, NOX1, NOX4, NPC1L1, NPPA, NPPB, NPR1, NPR2, NPY, NR1H3, NR1H4, NR3C1, NR3C2, NR4A2, NRG1, NTN1, OAZ1, OGN, OGT, OLR1, OPCML, OR13G1, ORAI1, OSM, P2RX3, P2RX4, P2RX7, P2RY1, P2RY12, P2RY2, P4HA2, PAFAH1B1, PAFAH1B3, PAK1, PALLD, PALM, PAM, PANX1, PAPPA, PARP1, PAWR, PCDH15, PCNA, PCOLCE, PCSK2, PCSK5, PCSK9, PDCD1, PDCD10, PDCD4, PDE4D, PDE5A, PDGFB, PDGFD, PDK1, PDPK1, PDX1, PDXP, PEAR1, PECAM1, PER2, PF4V1, PGC, PHACTR1, PHB1, PIGF, PIK3C2G, PIK3CG, PIM1, PINK1, PITX2, PLA2G10, PLA2G2A, PLA2G4A, PLA2G5, PLA2G6, PLA2G7, PLAGL1, PLAT, PLAU, PLAUR, PLD3, PLG, PLIN1, PLK3, PLPP3, PLTP, PODN, PON1, PON2, PON3, POPDC1, POSTN, POU5F1, PPARA, PPARD, PPARG, PPARGC1A, PPBP, PRDX6, PRKCA, PRKCD, PRKCE, PRKCH, PRKG2, PROC, PROCR, PRORP, PROS1, PRTN3, PSMA5, PSMA6, PSMD9, PTEN, PTGDS, PTGER2, PTGER3, PTGIS, PTGS1, PTGS2, PTH, PTHLH, PTK2, PTN, PTPN1, PTPN22, PTPN6, PTPN9, PTX3, RAD50, RAMP1, RAMP2, RAMP3, RASA1, RBP4, RCAN1, RECK, REL, RELA, REN, RET, RETN, RGS2, RHEB, RHO, RHOA, RIGI, RIPK1, ROCK1, ROS1, RPA1, RPL7, RSAD2, RUNX1, RYR2, RYR3, S100A1, S100A12, S100A8, S100A9, S100B, SAA1, SCAI, SCAP, SCARB1, SCN4A, SCN5A, SCNN1G, SDC1, SDC4, SDK1, SELE, SELENOS, SELL, SELP, SELPLG, SEMA3A, SEMA3F, SEMA4D, SERPINA1, SERPINA12, SERPINB2, SERPINC1, SERPIND1, SERPINE1, SERPING1, SERPINH1, SFRP1, SFRP2, SFRP4, SFTPD, SGK1, SGMS1, SGMS2, SH2B3, SHBG, SHC1, SHKBP1, SIGLEC1, SIRT1, SIRT3, SKP2, SLC1A2, SLC22A3, SLC27A1, SLC2A1, SLC2A4, SLC2A9, SLC30A1, SLC4A3, SLC4A7, SLC6A4, SLC8A1, SLC9A1, SLCO1B1, SLPI, SMAD1, SMAD2, SMAD3, SMAD7, SMTN, SNF8, SOAT1, SOCS3, SOD1, SOD2, SOD3, SORBS2, SORT1, SOX18, SOX2, SP1, SPARC, SPHK1, SPHK2, SPP1, SRC, SREBF1, SREBF2, SRF, SRPK3, SRR, STAB2, STAR, STAT1, STAT3, STAT4, STAT5A, STAT6, STC1, STK11, STUB1, SULT1A1, SUMO4, TAB1, TAGLN, TAS2R50, TBX20, TBX5, TBXA2R, TBXAS1, TCF21, TCN2, TCTN1, TDP1, TERT, TES, TF, TFAP2A, TFPI, TGFB1, TGFB2, TGFB3, TGFBR1, TGFBR2, THBD, THBS1, THBS2, THBS4, THPO, TIMP1, TIMP2, TIMP3, TIMP4, TLR2, TLR3, TLR4, TLR5, TLR9, TMEM121, TMEM170A, TNC, TNF, TNFAIP3, TNFRSF10A, TNFRSF10B, TNFRSF11A, TNFRSF11B, TNFRSF1A, TNFRSF1B, TNFRSF4, TNFSF10, TNFSF11, TNFSF13, TNFSF14, TNFSF4, TNNI3, TNNI3K, TNNT2, TP53, TPO, TRAF1, TRAF2, TRAF3IP2, TRAF5, TRAF6, TREML4, TRH, TRIB1, TRPC3, TRPC4, TRPM2, TRPV1, TSBP1, TTC32, TTN, TXNIP, TXNRD2, TYMS, UBC, UCN, UCN2, UCP2, UCP3, UFM1, UGT1A1, UNC5B, USF1, UTS2, UTS2R, UTY, VAMP8, VASP, VCAM1, VCAN, VDAC1, VDR, VEGFA, VEGFB, VEGFC, VKORC1, VLDLR, VWF, WARS1, WDR35, WNK1, WNT1, WNT11, WNT5A, WRN, WT1, WWOX, XBP1, XIAP, XRCC1, XRCC3, YAP1, ZFHX3, ZNF202, ZNF385B, ZNF627, ZPR1

Column: Table6.XLSX-symptoms-genes_relationship-Unnamed_2
Caption: cyanosis (MeSH ID:D003490), lethargy (MeSH ID: D053609), and chest pain (MeSH ID:D002637) (see Table **S6**)  Click here for additional data file
Genes (1013): A2M, ABCA1, ABCB1, ABCB4, ABCC1, ABCC2, ABCC3, ABCC4, ABCC5, ABCC8, ABCG2, ABCG5, ABCG8, ABI2, ABL1, ABO, ACACA, ACE, ACHE, ACP5, ACTA2, ACTC1, ACVR2B, ADA, ADAM10, ADAM12, ADAM33, ADAMTS1, ADAMTS18, ADCY5, ADCY7, ADD1, ADGRG6, ADH1B, ADH5, ADIPOQ, ADIPOR2, ADORA1, ADORA2A, ADORA2B, ADRA1A, ADRA1B, ADRA2A, ADRB1, ADRB2, ADRB3, AGER, AGR2, AGT, AGTR1, AGTR2, AHR, AHSG, AKAP12, AKT1, ALDH2, ALK, ALOX5, ALOX5AP, ANKK1, ANXA11, ANXA2, ANXA4, ANXA5, ANXA6, APBB2, APC, APCS, APEX1, APOA1, APOB, APOC1, APOC3, APOD, APOE, APOH, AR, AREG, ARG1, ARHGEF12, ARHGEF3, ARHGEF4, ARNT, ARPC2, ARPC4, ARRB1, ARRB2, ARX, ASCL1, ASIP, ATF3, ATIC, ATM, ATP1B1, ATP2B1, ATP4A, ATP4B, AURKB, AUTS2, AXIN1, AZGP1, BACH2, BAG3, BAG6, BANK1, BARD1, BAX, BCHE, BCL2, BCL2A1, BCL2L1, BCO1, BCR, BCS1L, BDKRB2, BDNF, BGLAP, BID, BIRC2, BIRC3, BIRC5, BIRC7, BLK, BLMH, BLTP1, BMI1, BNIP3, BRCA1, BRCA2, BTG1, BTNL2, CA1, CACNA1C, CACNG2, CALM1, CAPG, CAPN2, CARTPT, CASP10, CASP3, CASP7, CASP8, CASP9, CAT, CAV1, CBX1, CCDC6, CCL11, CCL2, CCL20, CCL21, CCL3, CCL4, CCL5, CCL8, CCN1, CCN2, CCNA1, CCND1, CCND2, CCNY, CD14, CD24, CD247, CD36, CD3D, CD3E, CD40, CD44, CDA, CDC20, CDC25B, CDH1, CDH13, CDK4, CDKAL1, CDKN1A, CDKN1B, CDKN2A, CDKN2B, CDS1, CEBPD, CELSR2, CENPB, CES2, CETP, CFAP251, CFC1, CFP, CFTR, CHEK2, CHI3L1, CHL1, CHPT1, CHRM2, CHRNA3, CHRNA4, CHRNA7, CHRNB2, CHRNB4, CIAPIN1, CIRBP, CKB, CLCN6, CLDN3, CLOCK, CLU, CMA1, CNN3, CNR1, CNR2, CNTF, COL3A1, COL4A1, COL7A1, COMT, COP1, CPLX1, CPLX2, CPNE3, CPT2, CRABP1, CRHR1, CRHR2, CRP, CRY1, CRY2, CRYAB, CSF2, CSF2RA, CSF3, CSF3R, CSNK2A1, CSNK2A2, CSNK2B, CSRP1, CST6, CST7, CTBP2, CTNNB1, CTSB, CUL2, CX3CR1, CXCL12, CXCL2, CXCL3, CXCL8, CYBA, CYP1A1, CYP1A2, CYP1B1, CYP2A13, CYP2A6, CYP2B6, CYP2C18, CYP2C19, CYP2C8, CYP2C9, CYP2D6, CYP2E1, CYP2F1, CYP2J2, CYP2W1, CYP3A4, CYP3A5, CYP3A7, CYP46A1, CYP4A11, CYP4F2, CYP7A1, CYP7B1, CZIB, DAB2IP, DAPK1, DBN1, DCK, DCTD, DDX10, DENND1B, DHFR, DKK3, DLC1, DLEC1, DNAJC15, DNAJC3, DOK3, DPYD, DRD2, DRD4, DRD5, DUSP1, DUSP6, E2F1, ECE1, EDN1, EDNRA, EDNRB, EFEMP1, EGF, EGFR, EGR1, EHBP1, EHF, EIF2AK2, EIF3H, EIF4A1, ELANE, ELK3, ELN, EMP1, ENO1, ENPP1, EP300, EPHA3, EPHX1, EPHX2, EPHX3, EPO, ERAP1, ERBB2, ERBB3, ERBB4, ERCC1, ERCC2, ERCC4, EREG, ERG, ERGIC3, ESR1, ESR2, ESRRA, ETV5, EXO1, F2, F9, FAAH, FADS1, FASLG, FASN, FBXW7, FCGR2B, FGA, FGF1, FGF2, FGFR4, FH, FHIT, FKBP5, FLCN, FLT3, FN1, FOS, FOSB, FOXA2, FOXM1, FOXO1, FOXRED1, FPGS, FST, FTO, FYN, G6PC2, GAA, GAB1, GABRB2, GABRG2, GAD2, GADD45A, GAGE1, GAS6, GATA4, GATA6, GBP2, GCH1, GCK, GCKR, GCLC, GCLM, GDF1, GDF15, GFI1, GFM1, GHSR, GIMAP5, GIPR, GJA1, GJA5, GJB1, GJB5, GKN1, GLIS3, GLS2, GMPR2, GNA11, GNB3, GNG7, GOLGA5, GP1BA, GPC5, GPX1, GPX2, GPX3, GPX4, GRB7, GREM1, GRIA2, GRIN1, GRIN2A, GRIN2D, GRIN3B, GRK2, GRK3, GRK5, GRK6, GRPR, GSK3A, GSK3B, GSN, GSTA1, GSTA2, GSTA3, GSTA4, GSTCD, GSTM1, GSTM2, GSTM3, GSTM4, GSTM5, GSTO1, GSTP1, GSTT1, H1-0, H1-2, H3-3B, HDAC3, HFE, HHEX, HHIP, HIC1, HIF1A, HLA-B, HLA-C, HLA-DPB1, HLA-DRB1, HLA-G, HMGCL, HMGCR, HMGCS1, HMOX1, HNF1A, HNF1B, HNF4A, HOXA5, HOXD11, HP, HPX, HRG, HSP90AB1, HSPA1A, HSPA8, HTR2A, HTR2C, HTR3B, HTR7, ICAM1, ICAM4, ICAM5, IDE, IFI30, IFNA1, IFNG, IGF1, IGF1R, IGF2, IGF2BP2, IGFBP3, IGFBP7, IKZF1, IL10, IL11, IL12B, IL17RC, IL18, IL1B, IL1R2, IL1RAP, IL1RN, IL2, IL23R, IL24, IL2RA, IL4R, IL6, IL6R, INS, INSR, IQGAP1, IRAK3, IRF1, IRF4, IRF5, IRF8, IRGM, IRS1, IRS2, IRS4, ITGA2, ITGA8, ITGAX, ITGB1, ITGB3, ITPA, ITPR3, IVL, JAK1, JAZF1, JUN, JUND, KCNA5, KCNE1, KCNH2, KCNJ11, KCNMB1, KCNQ2, KDR, KEL, KIF6, KIT, KLF13, KLF4, KLF6, KLK1, KLK10, KLRB1, KMT2C, KMT2E, KRAS, KRT20, KRT8, LCK, LDLR, LDLRAP1, LEP, LEPR, LGI1, LHX5, LIPC, LPA, LPL, LRP2, LRP6, LRP8, LRRC3B, LSP1, LTA, LTBR, LZTS1, MACO1, MAD1L1, MAF, MAGOH, MAL, MAP2K7, MAP3K5, MAPK1, MAPK14, MAPK3, MARCHF3, MBD4, MC1R, MDK, MDM2, MED1, MED12L, MEF2A, MET, MFAP2, MGAT4A, MGMT, MGP, MKI67, MLF1, MLH1, MME, MMP12, MMP3, MMP9, MPDZ, MRPS16, MRPS22, MSH3, MSH6, MT1A, MT2A, MTHFR, MTOR, MTR, MTRR, MTSS1, MUC1, MUC2, MUC4, MX1, MYBPC3, MYBPH, MYC, MYH15, MYH6, MYH7, MYO10, N4BP2L2, NAT2, NCF4, NCOA1, NCOA2, NCOA3, NCOA4, NCOR1, NDRG2, NDUFA1, NDUFA11, NDUFAF2, NDUFAF3, NDUFAF4, NDUFB4, NDUFS1, NDUFS2, NDUFS4, NDUFS6, NDUFV1, NDUFV2, NFE2L2, NFIC, NFKB1, NFKBIA, NFYC, NHERF1, NKX2-1, NKX2-3, NKX2-5, NLRC5, NME2, NNAT, NOS1AP, NOS2, NOS3, NOTCH1, NOTCH4, NPC1L1, NPFF, NPPA, NPPB, NPY, NQO1, NR0B2, NR1H3, NR1I2, NR2F2, NR3C1, NR5A2, NRP1, NT5C, NT5E, NTNG1, NTNG2, NTRK1, NUBPL, NUCB2, NUMB, NUP155, NUP214, OBSCN, OCA2, ODC1, OGG1, OPCML, ORMDL3, OSMR, OXTR, P2RY12, PAK1, PALB2, PALLD, PANK3, PAPPA, PARD6B, PARP1, PARVB, PAWR, PAX4, PCM1, PCNA, PDCD1, PDE10A, PDE2A, PDE3A, PDE4B, PDE4D, PDE7A, PDE8A, PDGFA, PDGFRL, PDHA1, PER3, PGAM1, PGR, PGRMC1, PHB1, PHOX2B, PICALM, PIK3CA, PIK3R1, PIM1, PITX2, PKD1L3, PKLR, PKM, PLA2G2A, PLA2G4B, PLA2G7, PLAGL1, PLAU, PLCB1, PLCE1, PLIN1, PNMT, POLA1, PON1, POSTN, POU4F1, PPARG, PPARGC1A, PPARGC1B, PPAT, PPP1R1B, PPT2, PRAME, PRCP, PRDM1, PRDM2, PRDX2, PRDX4, PRKAA1, PRKAA2, PRKAB1, PRKAB2, PRKAG1, PRKAG2, PRKCA, PRKCE, PRKCH, PRKCQ, PRKCSH, PRKCZ, PRKDC, PRKN, PRMT7, PROC, PRTFDC1, PSCA, PSMA4, PTEN, PTGDR, PTGIS, PTGS1, PTGS2, PTK2, PTK2B, PTPN2, PTPN22, PTPRA, PTPRG, PTPRK, PTPRM, PVALB, PXDN, PXK, PYCARD, RAB28, RAC2, RAD51, RAF1, RAG1, RAI1, RALBP1, RAMP2, RAPH1, RARB, RASGRP1, RASSF1, RB1, RBM10, RBMS1, RBP1, REL, RELA, RELN, REN, RET, RETN, RGL1, RGS2, RGS4, RGS9, RNF139, RNF146, ROBO1, ROBO3, RORA, RPL39, RPN2, RPP21, RRM1, RRM2, RTP3, RUNX1, RUNX1T1, RUNX3, S100B, SAA2, SBF1, SCARB1, SCD, SCG2, SCGB1A1, SCN10A, SCN1A, SCN1B, SCN2A, SCN2B, SCN5A, SCNN1A, SCNN1B, SDHD, SEC63, SECISBP2, SELENBP1, SELENOP, SELENOW, SELP, SERPINA1, SERPINB1, SERPINB2, SERPINB5, SERPINB8, SERPINE1, SFRP1, SFRP2, SFRP4, SFRP5, SFTPA2, SFTPB, SFTPC, SH2B3, SHBG, SHMT1, SIM1, SLC11A1, SLC11A2, SLC12A2, SLC16A1, SLC17A6, SLC17A7, SLC19A1, SLC22A1, SLC22A16, SLC22A4, SLC29A1, SLC29A2, SLC2A1, SLC2A5, SLC5A5, SLC67A1, SLC6A3, SLC6A4, SLC9A1, SLCO1B1, SMAD3, SMAD7, SMARCA2, SMARCA4, SNAI1, SNAP25, SOCS3, SOD2, SORL1, SOX2, SOX5, SP4, SPARC, SPINK1, SPP1, SPTAN1, SRC, SREBF1, SRSF1, ST3GAL5, STAT1, STAT2, STAT3, STAT4, STK11, STMN1, STRA6, SUCLG1, SULT1C4, SYCP1, SYK, SYN2, TACR1, TAGAP, TALDO1, TAOK1, TAP2, TBX20, TBX3, TBX5, TCF7L2, TCL1A, TERT, TES, TF, TFPI2, TFRC, TGFA, TGFB1, TGFBR2, TGFBR3, THBD, THOC5, THSD4, TK1, TLE4, TLR4, TNF, TNFAIP2, TNFAIP3, TNFRSF10A, TNFRSF10B, TNFRSF14, TNFRSF1A, TNFRSF1B, TNFRSF21, TNFSF10, TNFSF14, TNFSF4, TNIP1, TOMM40, TOP1, TP53, TPBG, TPD52, TPH2, TPM3, TPMT, TPP1, TREX1, TRH, TRIB3, TRIM24, TRIM33, TRIM36, TRPV1, TSC1, TSC2, TSFM, TUBB, TUBB3, TUFM, TXNIP, TXNRD1, TYK2, TYMP, TYMS, U2AF2, UBASH3A, UBQLN1, UCN3, UCP2, UGT1A1, UGT2B15, UGT2B17, UGT2B7, UMPS, UPK3A, USP4, USP47, UXT, VAMP5, VAV3, VCAM1, VCL, VDR, VEGFA, VHL, VIM, VKORC1, WDR18, WDR7, WIF1, WNT1, WT1, WWOX, XAF1, XBP1, XRCC1, XRCC3, YWHAZ, ZBED1, ZFHX3, ZFP36L2, ZFPM2, ZNF236

Column: Table6.XLSX-symptoms-genes_relationship-dep-Unnamed_2
Caption: cyanosis (MeSH ID:D003490), lethargy (MeSH ID: D053609), and chest pain (MeSH ID:D002637) (see Table **S6**)  Click here for additional data file
Genes (1000): A2M, ABCA1, ABCB1, ABCB4, ABCC1, ABCC2, ABCC3, ABCC4, ABCC5, ABCC8, ABCG2, ABCG5, ABCG8, ABI2, ABL1, ABO, ACACA, ACE, ACHE, ACP5, ACTA2, ACTC1, ACVR2B, ADA, ADAM10, ADAM12, ADAM33, ADAMTS1, ADAMTS18, ADCY5, ADCY7, ADD1, ADGRG6, ADH1B, ADH5, ADIPOQ, ADIPOR2, ADORA1, ADORA2A, ADORA2B, ADRA1A, ADRA1B, ADRA2A, ADRB1, ADRB2, ADRB3, AGER, AGR2, AGT, AGTR1, AGTR2, AHR, AHSG, AKAP12, AKT1, ALDH2, ALK, ALOX5, ALOX5AP, ANKK1, ANXA11, ANXA2, ANXA4, ANXA5, ANXA6, APBB2, APC, APCS, APEX1, APOA1, APOB, APOC1, APOC3, APOD, APOE, APOH, AR, ARX, ASCL1, ASIP, ATF3, ATIC, ATM, ATP1B1, ATP2B1, ATP4A, ATP4B, AURKB, AUTS2, AXIN1, AZGP1, BACH2, BAG3, BAG6, BANK1, BARD1, BAX, BCHE, BCL2, BCO1, BCR, BCS1L, BDKRB2, BDNF, BGLAP, BID, BIRC2, BIRC3, BIRC5, BIRC7, BLK, BLMH, BLTP1, BMI1, BNIP3, BRCA1, BRCA2, BTG1, BTNL2, CA1, CACNA1C, CACNG2, CALM1, CAPG, CAPN2, CARTPT, CASP10, CASP3, CASP7, CASP8, CASP9, CAT, CAV1, CBX1, CCDC6, CCL11, CCL2, CCL20, CCL21, CCL3, CCL4, CCL5, CCL8, CCN1, CCN2, CCNA1, CCND1, CCND2, CCNY, CD14, CD24, CD247, CD36, CD3D, CD3E, CD40, CD44, CDA, CDC20, CDC25B, CDH1, CDH13, CDK4, CDKAL1, CDKN1A, CDKN1B, CDKN2A, CDKN2B, CDS1, CEBPD, CELSR2, CENPB, CES2, CETP, CFAP251, CFC1, CFP, CFTR, CHEK2, CHI3L1, CHL1, CHPT1, CHRM2, CHRNA3, CHRNA4, CHRNA7, CHRNB2, CHRNB4, CIAPIN1, CIRBP, CKB, CLCN6, CLDN3, CLOCK, CLU, CMA1, CNN3, CNR1, CNR2, CNTF, COL3A1, COL4A1, COL7A1, COMT, COP1, CPLX1, CPLX2, CPNE3, CPT2, CRABP1, CRHR1, CRHR2, CRP, CRY1, CRY2, CRYAB, CSF2, CSF2RA, CSF3, CSF3R, CSNK2A1, CSNK2A2, CSNK2B, CSRP1, CST6, CST7, CTBP2, CTNNB1, CTSB, CUL2, CX3CR1, CXCL12, CXCL2, CXCL3, CXCL8, CYBA, CYP1A1, CYP1A2, CYP1B1, CYP2A13, CYP2A6, CYP2B6, CYP2C18, CYP2C19, CYP2C8, CYP2C9, CYP2D6, CYP2E1, CYP2F1, CYP2J2, CYP2W1, CYP3A4, CYP3A5, CYP3A7, CYP46A1, CYP4A11, CYP4F2, CYP7A1, CYP7B1, CZIB, DAB2IP, DAPK1, DBN1, DCK, DCTD, DDX10, DENND1B, DHFR, DKK3, DLC1, DLEC1, DNAJC15, DNAJC3, DOK3, DPYD, DRD2, DRD4, DRD5, DUSP1, DUSP6, E2F1, ECE1, EDN1, EDNRA, EDNRB, EFEMP1, EGF, EGFR, EGR1, EHBP1, EHF, EIF2AK2, EIF3H, EIF4A1, ELANE, ELK3, ELN, EMP1, ENO1, ENPP1, EP300, EPHA3, EPHX1, EPHX2, EPHX3, EPO, ERAP1, ERBB2, ERBB3, ERBB4, ERCC1, ERCC2, ERCC4, EREG, ERG, ERGIC3, ESR1, ESR2, ESRRA, ETV5, EXO1, F2, F9, FAAH, FADS1, FASLG, FASN, FBXW7, FCGR2B, FGA, FGF1, FGF2, FGFR4, FH, FHIT, FKBP5, FLCN, FLT3, FN1, FOS, FOSB, FOXA2, FOXM1, FOXO1, FOXRED1, FPGS, FST, FTO, FYN, G6PC2, GAA, GAB1, GABRB2, GABRG2, GAD2, GADD45A, GAGE1, GAS6, GATA4, GATA6, GBP2, GCH1, GCK, GCKR, GCLC, GCLM, GDF1, GDF15, GFI1, GFM1, GHSR, GIMAP5, GIPR, GJA1, GJA5, GJB1, GJB5, GKN1, GLIS3, GLS2, GMPR2, GNA11, GNB3, GNG7, GOLGA5, GP1BA, GPC5, GPX1, GPX2, GPX3, GPX4, GRB7, GREM1, GRIA2, GRIN1, GRIN2A, GRIN2D, GRIN3B, GRK2, GRK3, GRK5, GRK6, GRPR, GSK3A, GSK3B, GSN, GSTA1, GSTA2, GSTA3, GSTA4, GSTCD, GSTM1, GSTM2, GSTM3, GSTM4, GSTM5, GSTO1, GSTP1, GSTT1, H1-0, H1-2, H3-3B, HDAC3, HFE, HHEX, HHIP, HIC1, HIF1A, HLA-B, HLA-C, HLA-DPB1, HLA-DRB1, HLA-G, HMGCL, HMGCR, HMGCS1, HMOX1, HNF1A, HNF1B, HNF4A, HOXA5, HOXD11, HP, HPX, HRG, HSP90AB1, HSPA1A, HSPA8, HTR2A, HTR2C, HTR3B, HTR7, ICAM1, ICAM4, ICAM5, IDE, IFI30, IFNA1, IFNG, IGF1, IGF2, IGF2BP2, IGFBP3, IGFBP7, IKZF1, IL10, IL11, IL12B, IL17RC, IL18, IL1B, IL1R2, IL1RAP, IL1RN, IL2, IL23R, IL24, IL2RA, IL4R, IL6, IL6R, INS, INSR, IQGAP1, IRAK3, IRF1, IRF4, IRF5, IRF8, IRGM, IRS1, IRS2, IRS4, ITGA2, ITGA8, ITGAX, ITGB1, ITGB3, ITPA, ITPR3, IVL, JAK1, JAZF1, JUN, JUND, KCNA5, KCNE1, KCNH2, KCNJ11, KCNMB1, KCNQ2, KDR, KEL, KIF6, KIT, KLF13, KLF4, KLF6, KLK1, KLK10, KLRB1, KMT2C, KMT2E, KRAS, KRT20, KRT8, LCK, LDLR, LDLRAP1, LEP, LEPR, LGI1, LHX5, LIPC, LPA, LPL, LRP2, LRP6, LRP8, LRRC3B, LSP1, LTA, LTBR, LZTS1, MACO1, MAD1L1, MAF, MAGOH, MAL, MAP2K7, MAP3K5, MAPK1, MAPK14, MAPK3, MARCHF3, MBD4, MC1R, MDK, MDM2, MED1, MED12L, MEF2A, MET, MFAP2, MGAT4A, MGMT, MGP, MKI67, MLF1, MLH1, MME, MMP12, MMP3, MMP9, MPDZ, MRPS16, MRPS22, MSH3, MSH6, MT1A, MT2A, MTHFR, MTOR, MTR, MTRR, MTSS1, MUC1, MUC2, MUC4, MX1, MYBPC3, MYBPH, MYC, MYH15, MYH6, MYH7, MYO10, N4BP2L2, NAT2, NCF4, NCOA1, NCOA2, NCOA3, NCOA4, NCOR1, NDRG2, NDUFA1, NDUFA11, NDUFAF2, NDUFAF3, NDUFAF4, NDUFB4, NDUFS1, NDUFS2, NDUFS4, NDUFS6, NDUFV1, NDUFV2, NFE2L2, NFIC, NFKB1, NFKBIA, NFYC, NHERF1, NKX2-1, NKX2-3, NKX2-5, NLRC5, NME2, NNAT, NOS1AP, NOS2, NOS3, NOTCH1, NOTCH4, NPC1L1, NPFF, NPPA, NPPB, NPY, NQO1, NR0B2, NR1H3, NR1I2, NR2F2, NR3C1, NR5A2, NRP1, NT5C, NT5E, NTNG1, NTNG2, NTRK1, NUBPL, NUCB2, NUMB, NUP155, NUP214, OBSCN, OCA2, ODC1, OGG1, OPCML, ORMDL3, OSMR, OXTR, P2RY12, PAK1, PALB2, PALLD, PANK3, PAPPA, PARD6B, PARP1, PARVB, PAWR, PAX4, PCM1, PCNA, PDCD1, PDE10A, PDE2A, PDE3A, PDE4B, PDE4D, PDE7A, PDE8A, PDGFA, PDGFRL, PDHA1, PER3, PGAM1, PGR, PGRMC1, PHB1, PHOX2B, PICALM, PIK3CA, PIK3R1, PIM1, PITX2, PKD1L3, PKLR, PKM, PLA2G2A, PLA2G4B, PLA2G7, PLAGL1, PLAU, PLCB1, PLCE1, PLIN1, PNMT, POLA1, PON1, POSTN, POU4F1, PPARG, PPARGC1A, PPARGC1B, PPAT, PPP1R1B, PPT2, PRAME, PRCP, PRDM1, PRDM2, PRDX2, PRDX4, PRKAA1, PRKAA2, PRKAB1, PRKAB2, PRKAG1, PRKAG2, PRKCA, PRKCE, PRKCH, PRKCQ, PRKCSH, PRKCZ, PRKDC, PRKN, PRMT7, PROC, PRTFDC1, PSCA, PSMA4, PTEN, PTGDR, PTGIS, PTGS1, PTGS2, PTK2, PTK2B, PTPN2, PTPN22, PTPRA, PTPRG, PTPRK, PTPRM, PVALB, PXDN, PXK, PYCARD, RAB28, RAC2, RAD51, RAF1, RAG1, RAI1, RALBP1, RAMP2, RAPH1, RARB, RASGRP1, RASSF1, RB1, RBM10, RBMS1, RBP1, REL, RELA, RELN, REN, RET, RETN, RGL1, RGS2, RGS4, RGS9, RNF139, RNF146, ROBO1, ROBO3, RORA, RPL39, RPN2, RPP21, RRM1, RRM2, RTP3, RUNX1, RUNX1T1, RUNX3, S100B, SAA2, SBF1, SCARB1, SCD, SCG2, SCGB1A1, SCN10A, SCN1A, SCN1B, SCN2A, SCN2B, SCN5A, SCNN1A, SCNN1B, SDHD, SEC63, SECISBP2, SELENBP1, SELENOP, SELENOW, SELP, SERPINA1, SERPINB1, SERPINB2, SERPINB5, SERPINB8, SERPINE1, SFRP1, SFRP2, SFRP4, SFRP5, SFTPA2, SFTPB, SFTPC, SH2B3, SHBG, SHMT1, SIM1, SLC11A1, SLC11A2, SLC12A2, SLC16A1, SLC17A6, SLC17A7, SLC19A1, SLC22A1, SLC22A16, SLC22A4, SLC29A1, SLC29A2, SLC2A1, SLC2A5, SLC5A5, SLC67A1, SLC6A3, SLC6A4, SLC9A1, SLCO1B1, SMAD3, SMAD7, SMARCA2, SMARCA4, SNAI1, SNAP25, SOCS3, SOD2, SORL1, SOX2, SOX5, SP4, SPARC, SPINK1, SPP1, SPTAN1, SRC, SREBF1, SRSF1, ST3GAL5, STAT1, STAT2, STAT3, STAT4, STK11, STMN1, STRA6, SUCLG1, SULT1C4, SYCP1, SYK, SYN2, TACR1, TAGAP, TALDO1, TAOK1, TAP2, TBX20, TBX3, TBX5, TCF7L2, TCL1A, TERT, TES, TF, TFPI2, TFRC, TGFA, TGFB1, TGFBR2, TGFBR3, THBD, THOC5, THSD4, TK1, TLE4, TLR4, TNF, TNFAIP2, TNFAIP3, TNFRSF10A, TNFRSF10B, TNFRSF14, TNFRSF1A, TNFRSF1B, TNFRSF21, TNFSF10, TNFSF14, TNFSF4, TNIP1, TOMM40, TOP1, TP53, TPBG, TPD52, TPH2, TPM3, TPMT, TPP1, TREX1, TRH, TRIB3, TRIM24, TRIM33, TRIM36, TRPV1, TSC1, TSC2, TSFM, TUBB, TUBB3, TUFM, TXNIP, TXNRD1, TYK2, TYMP, TYMS, U2AF2, UBASH3A, UBQLN1, UCN3, UCP2, UGT1A1, UGT2B15, UGT2B17, UGT2B7, UMPS, UPK3A, USP4, USP47, UXT, VAMP5, VAV3, VCAM1, VCL, VDR, VEGFA, VHL, VIM, VKORC1, WDR18, WDR7, WIF1, WNT1, WT1, WWOX, XAF1, XBP1, XRCC1, XRCC3, YWHAZ, ZBED1, ZFHX3, ZFP36L2, ZFPM2, ZNF236

Column: Table2.XLS-positive_results-Unnamed_2
Caption: checking the remaining 1,281 genes in PubMed, we identified 450 IHD-associated genes (see Table **S2**)  Click here for additional data file
Genes (450): AAAS, AAMP, ABCC5, ABCC9, ABI2, ACIN1, ACVR2B, ACVRL1, ADAM15, ADAMTS4, ADAMTS7, ADIPOR1, ADORA1, ADORA2B, ADRA1A, ADRA2A, AGBL1, AHR, AIF1, AKAP12, AKIP1, AKT1, AKT2, ANGPT1, ANGPTL2, ANK2, ANKRD1, APEX1, APPL1, AQP1, AQP4, ARC, AREG, ARHGAP9, ASIC3, ATF3, ATF6, ATG4A, ATG4C, ATG4D, ATP2A1, AXIN2, AXL, BACH1, BAK1, BCL2A1, BCL2L1, BCL2L11, BFAR, BID, BIRC2, BMP1, BMP2, BMP4, BMPR1A, BMPR2, BSG, C1R, C1S, C2, C6, C7, C9, CA1, CACNG7, CALU, CAPNS1, CASP3, CASP8, CASP9, CAT, CAV1, CAV3, CBL, CCL18, CCL19, CCL21, CCL7, CCN1, CCN4, CCNA2, CCND2, CCR1, CCR8, CD151, CD28, CD34, CD4, CD5, CD59, CD74, CDC42, CDC73, CDCP1, CDK2, CDK4, CDKN1B, CDX2, CFB, CFTR, CHRNA7, CKLF, CLCN1, CLEC4E, CLEC5A, CNP, CNTF, COG6, COL3A1, COL4A1, COL4A2, COL5A2, COL6A1, COX7B, CPLANE2, CPT1B, CPT2, CRBN, CREBBP, CRHR2, CRKL, CRYAB, CTLA4, CTSL, CUL7, CX3CL1, CXCL1, CXCL2, CXCL6, CXCL9, CXCR3, CXCR6, CYBB, CYP27A1, DAB2IP, DAPK2, DAXX, DCBLD2, DCN, DDIT3, DERL3, DISC1, DLL4, DPP9, DPT, DR1, EBP, ECHDC3, EDA, EDEM2, EEF2, EFNA3, EGF, EGLN1, EGR2, ELAVL1, ELN, ELP1, ENG, EPHA1, EPO, ERBB2, F11, F11R, FADD, FAM20A, FASLG, FBLN2, FEN1, FGF1, FGF16, FGFR1, FGFR2, FHL2, FIS1, FOS, FOSL2, FOXC2, FOXO3, FSTL1, FXYD1, FZD2, GABARAPL1, GAPDH, GATA3, GATA4, GH1, GHR, GHRH, GLI3, GLRX, GMFG, GP1BB, GPC3, GPD1, GPR68, GSN, GZMB, HAMP, HBP1, HDAC4, HDAC5, HEY2, HLA-DQA1, HLA-DRB1, HLA-G, HMGA1, HOXA1, HSP90AA1, HSPA5, HSPB2, HSPB6, HSPB8, HTRA2, IL11, IL18BP, IL18R1, IL18RAP, IL2, IL33R, ILK, IRAK1, IRAK3, ISL1, ITGB2, JAK2, JUP, KALRN, KCNB1, KCNE1, KCNH2, KEAP1, KLF4, KLK1, KRIT1, LCN2, LDB2, LIF, LOX, LRP1B, LTC4S, LTF, MAP3K10, MAP3K5, MAPK1, MAPK8, MAPKAPK2, MAPKAPK5, MDM2, MEF2C, MEFV, MEOX2, MERTK, MFGE8, MMP13, MMP14, MRAS, MSR1, MT-CYB, MTOR, MYC, MYD88, MYL11, MYL4, MYLK, NCAM1, NDP, NDRG1, NDRG2, NFKB2, NFKBIA, NGB, NGF, NKX2-5, NLRP3, NOTCH1, NOTCH3, NOTCH4, NOX1, NOX4, NPC1L1, NTN1, OGN, OGT, ORAI1, OSM, P2RX3, P2RX4, P2RY1, P4HA2, PAK1, PALM, PAM, PANX1, PCNA, PCOLCE, PDCD10, PDCD4, PDE5A, PDK1, PDPK1, PEAR1, PER2, PF4V1, PGC, PHB1, PIGF, PIK3C2G, PIK3CG, PIM1, PINK1, PITX2, PLA2G4A, PLA2G5, PLA2G6, PLAGL1, PLK3, PLPP3, PODN, POPDC1, POU5F1, PPBP, PRDX6, PRKCA, PRKCD, PRKCE, PSMD9, PTGDS, PTGER3, PTGS1, PTH, PTHLH, PTK2, PTN, PTPN1, PTPN6, RAD50, RAMP1, RASA1, RCAN1, RECK, RELA, RET, RHEB, RHO, RIPK1, ROCK1, RSAD2, RUNX1, RYR2, S100A1, SCAI, SCN4A, SDC1, SEMA3A, SERPING1, SERPINH1, SFRP1, SFRP2, SFRP4, SGK1, SHKBP1, SIGLEC1, SIRT3, SKP2, SLC1A2, SLC27A1, SLC2A1, SLC2A4, SLC30A1, SLC4A3, SLC4A7, SLC9A1, SLCO1B1, SLPI, SMAD1, SMAD2, SMAD3, SMAD7, SNF8, SOCS3, SORBS2, SOX18, SOX2, SP1, SPARC, SPHK1, SPHK2, SRF, SRPK3, SRR, STAB2, STAR, STAT1, STAT3, STAT5A, STAT6, STC1, STK11, STUB1, TAB1, TAGLN, TBX20, TBX5, TCF21, TCTN1, TERT, TES, TFAP2A, TGFB3, TGFBR1, TGFBR2, THPO, TLR3, TMEM170A, TNFRSF10A, TNFRSF10B, TNFRSF11A, TNFSF10, TNFSF13, TNFSF14, TNNI3K, TRAF1, TRAF2, TRAF5, TREML4, TRH, TRPC3, TRPM2, TRPV1, TTN, TXNRD2, UBC, UCP3, UFM1, UNC5B, UTS2R, UTY, VASP, VCAN, VDAC1, VEGFB, VEGFC, WNT1, WNT11, WNT5A, WT1, XBP1, XIAP, YAP1
